Source: Rummagene, which extracts columns of genes from supplementary tables. Genes are given as human symbols even where the study used another organism, and not in the table's order.

Genes (10): KRT8, KRT1, KRT14, KRT10, KRT2, KRT6B, KRT15, KRT5, KRT6A, KRT17
Column: 41598_2020_Article_80336.nxml--Types_of_SKCM_versus_Normal_skin
Caption: As shown in Fig. 2 and Table **1**  Significant changes of KRTs expression in transcription level between SKCM and normal skin tissues (ONCOMINE)KRT1Cutaneous melanoma versus normalKRT2KRT5KRT6AKRT6BKRT8KRT10KRT14KRT15KRT17

Paper: PMC7806772
